Paper: PMC10853186
Gene lists read by software from the paper's tables and supplementary files (Rummagene). Names were converted to human gene symbols, whatever the organism studied; row order is not kept.

Column: 41531_2024_Article_645.nxml-Table_1-Gene
Genes (8): CERS1 CERS2 CERS4 CERS6 DEGS1 KDSR SPTLC1 SPTLC2

Column: 41531_2024_645_MOESM1_ESM.pdf-2-Unnamed_0
Genes (23): ARSB ASAH1 CTSA CTSD DNAJC5 GAA GALC GBA1 GLA GLB1 GM2A GNS HEXA IDS KCTD7 LAMP2 LIPA NAGA NPC1 NPC2 PSAP SCARB2 SMPD1

Column: 41531_2024_645_MOESM1_ESM.pdf-2-Unnamed_1
Genes (13): ARSB ASAH1 CTSA GAA GALC GNS HEXA IDS KCTD7 LAMP2 NPC1 NPC2 SMPD1

Column: 41531_2024_645_MOESM3_ESM.xlsx-Sheet1-Protein
Genes (19): ADI1 APOA2 APOC1 COX6C GBA1 GPNMB LPCAT2 MAP1LC3B MMP14 PLIN4 RGS6 RHOT1 RHOT2 SMPD1 SNCA SPTLC2 TFEB TH TIMP2
